Paper: PMC12624841
Source: Rummagene, which extracts columns of genes from supplementary tables. Genes are given as human symbols even where the study used another organism, and not in the table's order.

Column: jo5c01892_si_001.pdf-0-S2
Genes (5): RPS19, RPS24, RPS25, RPS28, RPS5
